Paper: PMC11511023
Source: Rummagene, which extracts columns of genes from supplementary tables. Genes are given as human symbols even where the study used another organism, and not in the table's order.

Column: sensors-24-06753.nxml-Table_1-Crack_No
Genes (5): C2 C3 C4A C5 C6

Column: sensors-24-06753.nxml-Table_2-Crack_No; sensors-24-06753.nxml-Table_3-Crack_No
Genes (7): C2 C3 C4A C5 C6 C7 C9
